Source: Rummagene, which extracts columns of genes from supplementary tables. Genes are given as human symbols even where the study used another organism, and not in the table's order.

Genes (6): CCR2, CXCR4, EGF, HGF, IL6, NR3C2
Column: etm-22-01-10100.nxml--Gene
Caption: 3 software (http://primer3.sourceforge.net/), based on data from GenBank. The primer sequences are listed in **Table I**  Primers used for reverse transcription and quantitative PCR reactionsHGFEGFTNFαIL-1βIL-6Fizz1MRSDF-1CXCR4CCR2Gapdh

Paper: PMC8112113
